Source: Rummagene, which extracts columns of genes from supplementary tables. Genes are given as human symbols even where the study used another organism, and not in the table's order.

Genes (5): DES, HBB, LDHA, RPL15, ZNF268
Column: 41598_2026_58378_MOESM8_ESM.xlsx-Top_5_pos-human_protein

Genes (5): ANXA11, ANXA6, CKB, MAG, NDUFB3
Column: 41598_2026_58378_MOESM8_ESM.xlsx-Botttom_5_neg-human_protein

Genes (2050): A1BG, A2M, AAK1, AAMDC, AARS1, AASS, ABAT, ABCD3, ABCE1, ABCF1, ABCF3, ABHD10, ABHD11, ABHD12, ABHD14B, ABI1, ABI2, ABLIM1, ABR, ABRAXAS2, ACAA1, ACAA2, ACACA, ACAD8, ACADM, ACADVL, ACAT1, ACAT2, ACIN1, ACLY, ACO1, ACO2, ACOT13, ACOT7, ACOT9, ACP1, ACP2, ACSL1, ACSL3, ACTN1, ACTN4, ACTR2, ACTR3, ACYP1, ACYP2, ADAR, ADD1, ADD2, ADD3, ADGRB1, ADGRG1, ADH5, ADO, ADPGK, ADPRS, ADRM1, ADSL, ADSS2, AEBP1, AFDN, AFG3L2, AGA, AGAP3, AGFG1, AGL, AGPAT5, AGRN, AGT, AHCY, AHCYL1, AHNAK, AHSG, AIFM1, AIMP2, AIP, AK1, AK2, AK3, AK4, AKAP12, AKR1A1, AKR1B1, AKR7A2, ALAD, ALB, ALCAM, ALDH16A1, ALDH18A1, ALDH1A1, ALDH1L1, ALDH2, ALDH3A2, ALDH4A1, ALDH5A1, ALDH6A1, ALDH7A1, ALDH9A1, ALDOA, ALDOC, ALYREF, AMBP, AMDHD2, AMER2, AMPD2, AMPH, ANK1, ANK2, ANKFY1, ANP32B, ANPEP, ANXA1, ANXA11, ANXA2, ANXA3, ANXA4, ANXA5, ANXA6, ANXA7, AP1B1, AP1G1, AP2A1, AP2A2, AP2B1, AP2M1, AP3B1, AP3S1, AP3S2, APBB1IP, APCS, APEH, APEX1, API5, APMAP, APOA1, APOA4, APOB, APOC3, APOD, APOE, APOH, APOL2, APOO, APPL1, APPL2, APRT, AQP4, ARCN1, ARF4, ARFGAP1, ARHGAP1, ARHGAP45, ARHGDIA, ARHGDIB, ARHGEF2, ARIH1, ARL2, ARL3, ARL6IP5, ARL8A, ARMCX3, ARPC1A, ARPC1B, ARPC2, ARPC3, ARPC4, ARPC5, ARPC5L, ARPIN, ARSB, ARVCF, ASAH1, ASMTL, ASPSCR1, ASRGL1, ATAD3A, ATAT1, ATG4B, ATIC, ATM, ATP13A1, ATP1A1, ATP1A2, ATP1A3, ATP1B1, ATP2A2, ATP2B1, ATP2B4, ATP5F1A, ATP5F1B, ATP5F1C, ATP5F1D, ATP5MG, ATP5PD, ATP5PF, ATP5PO, ATP6V0A1, ATP6V0D1, ATP6V1A, ATP6V1B2, ATP6V1E1, ATP6V1F, ATP6V1H, ATP9A, ATXN10, ATXN2L, AUH, AZGP1, B2M, B4GAT1, BAALC, BABAM1, BAG6, BASP1, BAX, BAZ1B, BBOX1, BCAM, BCAN, BCAP31, BCAT1, BCKDK, BCLAF1, BCR, BDH1, BDH2, BGN, BIN1, BLMH, BLTP3A, BLVRA, BLVRB, BOLA2, BPGM, BPNT1, BROX, BSG, BUB3, BZW1, C11orf68, C1QB, C1QBP, C1QC, C3, C4BPA, C5, C8A, C9, CA1, CA2, CA3, CACNA2D1, CAD, CADM4, CALD1, CALR, CALU, CAMK2A, CAMK2D, CAND1, CANX, CAP1, CAP2, CAPG, CAPN1, CAPN2, CAPN5, CAPNS1, CAPRIN1, CAPS, CAPZA2, CAPZB, CARHSP1, CARS1, CASK, CASP3, CAST, CAT, CBL, CBR1, CBR3, CC2D1A, CCAR1, CCAR2, CCDC124, CCDC22, CCDC88A, CCT2, CCT3, CCT4, CCT5, CCT6A, CCT7, CCT8, CD14, CD163, CD44, CD47, CD59, CD5L, CD9, CDC37, CDC42, CDC42EP1, CDC42EP4, CDC5L, CDH13, CDH2, CDH6, CDK5, CEND1, CEP170, CFB, CFH, CFL1, CHCHD3, CHDH, CHI3L1, CHL1, CHMP4A, CHMP4B, CHMP6, CHP1, CHTOP, CIAPIN1, CIRBP, CISD2, CKAP4, CKAP5, CKB, CKMT1A, CLASP2, CLCC1, CLIC1, CLIC4, CLINT1, CLIP2, CLNS1A, CLPTM1, CLTA, CLTB, CLTC, CLU, CMAS, CMPK1, CNDP2, CNN3, CNOT1, CNOT12, CNOT9, CNP, CNPY2, CNRIP1, CNTN1, CNTNAP1, COL12A1, COL14A1, COL18A1, COL1A1, COL1A2, COL3A1, COL4A1, COL4A2, COL5A2, COL6A1, COL6A2, COL6A3, COLGALT1, COMMD9, COPA, COPB1, COPB2, COPG1, COPG2, COPRS, COPS3, COPS4, COPS5, COPS7A, COPS8, CORO1A, CORO1B, CORO1C, CORO2B, CORO7, COTL1, COX4I1, COX5A, COX5B, COX6B1, COX7A2, COX7A2L, CP, CPD, CPNE1, CPNE2, CPNE3, CPSF6, CPSF7, CPT1A, CPT2, CPVL, CRAT, CRIP2, CRK, CRKL, CRMP1, CRTC1, CRYAB, CRYL1, CRYM, CRYZ, CS, CSE1L, CSK, CSNK1E, CSNK2B, CSPG4, CSRP1, CSRP2, CST3, CSTB, CSTF2, CTBP1, CTNNA1, CTNNA2, CTNNB1, CTNND1, CTNND2, CTPS2, CTSB, CTSC, CTSD, CTSG, CTSZ, CTTN, CUL1, CUL3, CUL5, CUTA, CXADR, CYB5A, CYB5B, CYB5R1, CYB5R3, CYBRD1, CYC1, CYCS, CYFIP1, CYRIA, CYRIB, DAD1, DAG1, DARS1, DAZAP1, DBI, DBN1, DBNL, DBT, DCAKD, DCK, DCLK1, DCLK2, DCPS, DCTN1, DCTN2, DCTN3, DCTN4, DCXR, DDAH1, DDAH2, DDB1, DDI2, DDOST, DDRGK1, DDT, DDX1, DDX17, DDX3X, DDX5, DDX6, DECR1, DERA, DES, DFFA, DHRS7B, DHX15, DHX57, DHX9, DIABLO, DIAPH1, DIP2B, DKK3, DLAT, DLD, DLG1, DLST, DMTN, DNAJA1, DNAJB1, DNAJB2, DNAJC8, DNASE2, DNM1, DNM1L, DNM2, DNPEP, DNPH1, DOCK7, DPM1, DPP3, DPP6, DPP7, DPY30, DPYD, DPYSL2, DPYSL3, DPYSL4, DPYSL5, DSTN, DTD1, DTNA, DUSP3, DUT, DYNC1H1, DYNC1I2, DYNC1LI1, DYNC1LI2, ECH1, ECHS1, ECI1, ECM1, EDF1, EEA1, EEF1B2, EEF1D, EEF1G, EEF2, EFEMP1, EFHD2, EFTUD2, EGFR, EHD4, EIF2B4, EIF2S1, EIF2S2, EIF3A, EIF3B, EIF3D, EIF3E, EIF3F, EIF3I, EIF3K, EIF4A1, EIF4A2, EIF4A3, EIF4B, EIF4E, EIF4G1, EIF4G2, EIF4H, EIF5, EIF5A, EIF6, EIPR1, ELAVL1, ELOC, EMC1, EMC2, EMILIN1, EML2, EML3, EML4, ENAH, ENDOD1, ENO1, ENO2, ENOPH1, ENPP6, ENSA, EP400, EPB41, EPB41L1, EPB41L2, EPB41L3, EPB42, EPDR1, EPHX1, EPM2AIP1, EPN1, EPRS1, EPS15, EPS15L1, ERAP1, ERGIC1, ERH, ERLIN2, ERP29, ERP44, ESD, ESYT1, ESYT2, ETF1, ETFA, ETFB, ETHE1, EXOC1, EXOC3, EXOC4, EXOSC4, EXOSC6, EZR, F13A1, F2, FABP5, FABP7, FAF1, FAH, FAHD2A, FAM120A, FAM120C, FARP1, FARSA, FARSB, FASN, FAU, FBL, FBLL1, FBLN1, FBN1, FBXO2, FCER1G, FCGBP, FDPS, FDXR, FEN1, FERMT2, FERMT3, FGA, FGB, FGF1, FGG, FH, FHL1, FIS1, FKBP10, FKBP1A, FKBP2, FKBP3, FKBP4, FKBP5, FKBP9, FLII, FLNA, FLNB, FLNC, FLOT1, FLOT2, FMNL2, FN1, FN3K, FN3KRP, FNTA, FSCN1, FTH1, FTL, FUBP1, FUBP3, FUS, FXR1, G3BP2, G6PD, GAA, GAB1, GALC, GALK1, GAMT, GANAB, GAP43, GAPDH, GAPDHS, GAPVD1, GARS1, GART, GATAD2B, GATD1, GATM, GBA1, GC, GCA, GCDH, GCLC, GCLM, GCN1, GDI1, GDI2, GET3, GFAP, GFM1, GFUS, GGCT, GGT5, GGT7, GIMAP4, GIT1, GLG1, GLIPR2, GLO1, GLOD4, GLRX, GLRX3, GLUD1, GLUL, GMFB, GMPPB, GMPS, GNA11, GNA13, GNAI1, GNAI2, GNAI3, GNAO1, GNAQ, GNAZ, GNB1, GNB2, GNB4, GNG12, GNG2, GNG7, GNL1, GNPDA1, GNS, GOLIM4, GOLM2, GORASP2, GOT1, GOT2, GP1BB, GPC1, GPD1, GPD1L, GPD2, GPHN, GPI, GPM6A, GPNMB, GPS1, GPX1, GPX4, GRHPR, GRIPAP1, GRK2, GRPEL1, GSDME, GSK3A, GSK3B, GSN, GSPT1, GSR, GSS, GSTK1, GSTM3, GSTO1, GSTP1, GTF2F1, GTF2I, GUK1, GYG1, GYS1, H1-0, H1-10, H1-5, H3-7, H4C1, H4C7, H6PD, HACD3, HADH, HADHA, HADHB, HAGH, HAPLN1, HARS1, HBA1, HBB, HBD, HBG1, HBG2, HCFC1, HCLS1, HDDC2, HDGF, HDHD3, HDLBP, HEBP1, HEBP2, HEPACAM, HEXA, HEXB, HGH1, HGS, HINT1, HINT2, HINT3, HIP1, HK1, HLA-A, HLA-C, HM13, HMGB2, HMOX1, HMOX2, HNRNPA0, HNRNPA1, HNRNPA2B1, HNRNPA3, HNRNPAB, HNRNPC, HNRNPD, HNRNPH1, HNRNPH3, HNRNPK, HNRNPL, HNRNPM, HNRNPR, HNRNPU, HNRNPUL1, HNRNPUL2, HP, HP1BP3, HPRT1, HPX, HRAS, HRG, HS1BP3, HSBP1, HSD17B10, HSD17B4, HSD17B8, HSDL2, HSP90AA1, HSP90AB1, HSP90B1, HSPA12A, HSPA13, HSPA2, HSPA4, HSPA4L, HSPA5, HSPA8, HSPA9, HSPB1, HSPB6, HSPB8, HSPBP1, HSPD1, HSPE1, HSPG2, HSPH1, HTRA2, HUWE1, HVCN1, HYOU1, IARS1, IARS2, ICAM1, ICAM3, IDH1, IDH2, IDH3A, IFI35, IGBP1, IGF2R, IGFBP2, IGFBP7, IGSF8, IL1RAP, ILF2, ILF3, ILK, ILKAP, IMMT, IMPA1, IMPDH2, INA, INF2, INPP4A, IPO5, IPO7, IQGAP1, IQGAP2, IRGQ, ISOC1, IST1, ISYNA1, ITGA2, ITGA2B, ITGA3, ITGA5, ITGA7, ITGAM, ITGAV, ITGB1, ITGB2, ITGB3, ITGB4, ITGB8, ITIH1, ITIH2, ITIH4, ITPKB, ITPR2, IVD, JAM2, JAM3, JPT1, JPT2, KARS1, KAZN, KBTBD11, KCTD12, KHDRBS1, KHSRP, KIF1A, KIF21A, KIF5B, KLC1, KLC4, KLKB1, KNG1, KPNA3, KPNA6, KPNB1, KRT1, KRT10, KRT2, KRT5, KRT9, KTN1, LAMA5, LAMB1, LAMB2, LAMC1, LAMP1, LAMTOR1, LAMTOR3, LANCL1, LANCL2, LAP3, LARP1, LARS1, LARS2, LASP1, LCMT1, LCP1, LDHA, LDHB, LEMD2, LETM1, LGALS1, LGALS3, LGALS3BP, LHPP, LIMA1, LIN7A, LIN7C, LINGO1, LLGL1, LMAN1, LMAN2, LMF2, LMNA, LMNB1, LMNB2, LNPK, LONP1, LPA, LPCAT1, LPP, LRG1, LRP1, LRPPRC, LRRC40, LRRC47, LRRC4B, LRRC59, LSAMP, LSM12, LSM3, LSM6, LSS, LTA4H, LTF, LUC7L2, LUM, LYPLA1, LYZ, M6PR, MACF1, MACROD1, MACROH2A1, MACROH2A2, MAG, MAGED2, MAGT1, MAL2, MAN2B1, MANF, MAOB, MAP1A, MAP1B, MAP1LC3A, MAP1S, MAP2, MAP2K2, MAP4, MAP6, MAP7D1, MAPK1, MAPK3, MAPRE1, MAPRE3, MAPT, MARCKS, MARK2, MARS1, MAT2A, MAT2B, MATR3, MAVS, MBOAT7, MBP, MCAM, MCCC1, MCCC2, MCM6, MCM7, MCTS1, MDH1, MDH2, MDP1, ME1, ME2, ME3, MECP2, MGST2, MICAL1, MICAL3, MIEN1, MIF, MINK1, MLEC, MLF2, MMP9, MNDA, MOCS2, MOG, MOGS, MPI, MPO, MPST, MRI1, MRPL38, MRPS23, MRTO4, MSN, MT-CO2, MTA2, MTAP, MTCH1, MTCH2, MTDH, MTHFD1, MTPN, MTSS2, MVD, MVP, MX1, MYADM, MYDGF, MYEF2, MYG1, MYH10, MYH9, MYL6, MYL9, MYO18A, MYO1C, MYO5A, MYO7B, MYOF, NADK2, NAE1, NAGA, NAGK, NAMPT, NAP1L1, NAP1L4, NAPA, NAPG, NAPRT, NARS1, NASP, NAXD, NAXE, NCAM1, NCAM2, NCAN, NCDN, NCEH1, NCK2, NCKAP1, NCLN, NCOA5, NCOR1, NCSTN, NDRG1, NDRG2, NDRG3, NDRG4, NDUFA10, NDUFA13, NDUFA2, NDUFA5, NDUFAF8, NDUFB10, NDUFB11, NDUFB3, NDUFB4, NDUFB8, NDUFS1, NDUFS2, NDUFS3, NDUFS7, NDUFS8, NDUFV1, NDUFV2, NECAP1, NEFH, NEFL, NEFM, NENF, NES, NFASC, NFS1, NFU1, NHERF1, NHERF2, NIBAN2, NID1, NID2, NIF3L1, NIPSNAP1, NIPSNAP2, NIT1, NIT2, NLN, NME1, NME3, NMT1, NNMT, NNT, NONO, NOP56, NOP58, NOVA1, NPC2, NPEPPS, NPM1, NPTN, NRBP2, NRCAM, NSF, NSFL1C, NT5DC3, NT5E, NTPCR, NUBP1, NUBP2, NUCB1, NUCKS1, NUCLEOLIN, NUDC, NUDCD2, NUDT16, NUDT3, NUDT5, NUMA1, NUP107, NUP205, NUP210, NUP214, NUP35, NUP85, NUP93, NUP98, OAT, OCIAD1, OGA, OGDH, OGT, OLA1, OPA1, ORM1, ORM2, OSBP, OSGEP, OTUB1, OXCT1, OXSR1, P4HA1, P4HB, PA2G4, PABPC1, PABPC4, PABPN1, PACS1, PACSIN2, PADI2, PAFAH1B1, PAFAH1B3, PAICS, PAIP1, PAK1, PAK2, PALLD, PALM, PALS2, PARK7, PARP1, PAXX, PBXIP1, PC, PCBD1, PCBP1, PCBP2, PCCA, PCCB, PCDH1, PCDHGC3, PCMT1, PCNA, PCNP, PCSK1N, PCYOX1, PCYT2, PDAP1, PDCD10, PDCD5, PDCD6, PDCD6IP, PDE12, PDHA1, PDHB, PDIA3, PDIA4, PDIA6, PDLIM1, PDLIM3, PDLIM4, PDLIM5, PDLIM7, PDXK, PDXP, PEBP1, PEF1, PEPD, PEX11B, PEX14, PEX5, PFAS, PFDN1, PFDN2, PFDN5, PFDN6, PFKL, PFKM, PFKP, PFN1, PFN2, PGAM1, PGAM5, PGD, PGK1, PGLS, PGLYRP2, PGM1, PGM2, PGM2L1, PGM3, PGP, PGRMC1, PGRMC2, PHB1, PHB2, PHGDH, PHLDB1, PHYHIPL, PICALM, PIGT, PIP4K2A, PITHD1, PKM, PLAA, PLBD2, PLCB1, PLCD1, PLCG1, PLD3, PLEC, PLEKHO2, PLG, PLIN3, PLOD1, PLOD2, PLOD3, PLP1, PLPBP, PLS3, PLXDC2, PLXNB1, PLXNB2, PML, PMPCB, PMVK, PNP, PNPLA6, PNPO, PODXL, POLR1C, POLR2E, PON1, PON2, POR, POSTN, PPA1, PPAT, PPBP, PPIA, PPIB, PPIE, PPIH, PPIL1, PPM1A, PPM1F, PPM1G, PPP1CA, PPP1CB, PPP1CC, PPP1R12A, PPP1R12C, PPP1R18, PPP1R7, PPP1R9B, PPP2R1A, PPP2R2A, PPP2R5D, PPP2R5E, PPP3CA, PPP3CB, PPP4C, PPP5C, PPT1, PRAF2, PRCP, PRDX1, PRDX2, PRDX3, PRDX4, PRDX5, PRDX6, PREB, PRELP, PREP, PREX1, PRKAA1, PRKAR1A, PRKAR2A, PRKAR2B, PRKCSH, PRKDC, PRKRA, PRMT1, PRMT5, PRNP, PROS1, PRPF19, PRPF31, PRPF6, PRPF8, PRPS1, PRPSAP1, PRPSAP2, PRRC2C, PRSS3, PRUNE1, PSAP, PSAT1, PSIP1, PSMA1, PSMA3, PSMA4, PSMA5, PSMA6, PSMA7, PSMB1, PSMB10, PSMB2, PSMB4, PSMB5, PSMB6, PSMB7, PSMB8, PSMB9, PSMC1, PSMC2, PSMC3, PSMC4, PSMC5, PSMC6, PSMD11, PSMD12, PSMD13, PSMD2, PSMD3, PSMD4, PSMD5, PSMD6, PSMD7, PSMD8, PSMD9, PSME1, PSME2, PSMF1, PSPC1, PSPH, PSRC1, PTBP1, PTDSS2, PTGDS, PTGES3, PTGFRN, PTK7, PTMS, PTPA, PTPN11, PTPN23, PTPRC, PTPRF, PTPRZ1, PTX3, PUF60, PURA, PYCARD, PYCR3, PYGB, PYGL, QARS1, QDPR, QKI, QNG1, RAB10, RAB12, RAB14, RAB18, RAB1A, RAB1B, RAB2A, RAB3A, RAB3GAP2, RAB4A, RAB5A, RAB5B, RAB5C, RAB6A, RAB6B, RAB7A, RAB8A, RAB8B, RABEP2, RABGGTA, RABIF, RABL6, RAC1, RAC2, RACK1, RAD23A, RAD23B, RALA, RALY, RALYL, RAN, RANBP1, RANBP2, RANBP3, RANGAP1, RAP1GDS1, RARS1, RBBP9, RBM12, RBM14, RBM39, RBM8A, RBP1, RCC1, RCN1, RDH11, RDX, RECQL, REEP5, RELA, REPS1, RETREG3, RFTN2, RGN, RGS10, RHEB, RHOA, RHOC, RHOG, RHOT1, RIC8A, RIDA, RMDN3, RNF213, RNH1, RNPEP, RO60, RP2, RPL10, RPL11, RPL12, RPL13, RPL14, RPL15, RPL17, RPL18, RPL18A, RPL19, RPL22, RPL23, RPL23A, RPL24, RPL27, RPL27A, RPL28, RPL29, RPL30, RPL31, RPL34, RPL35, RPL36, RPL38, RPL4, RPL5, RPL6, RPL7, RPL7A, RPL8, RPL9, RPLP0, RPLP1, RPLP2, RPN1, RPN2, RPS10, RPS12, RPS13, RPS14, RPS15, RPS15A, RPS16, RPS17, RPS18, RPS19, RPS2, RPS20, RPS21, RPS23, RPS25, RPS28, RPS3, RPS3A, RPS4X, RPS5, RPS6, RPS6KA3, RPS7, RPS8, RPS9, RRBP1, RRM2B, RSU1, RTCA, RTCB, RTN1, RTN4, RUFY3, RUSF1, RUVBL1, RUVBL2, S100A11, S100A13, S100A6, S100A8, S100A9, S100B, SAA4, SACM1L, SAE1, SAFB, SAMHD1, SAR1A, SAR1B, SARM1, SARNP, SARS1, SART1, SBDS, SBF1, SCAMP2, SCAMP3, SCARB2, SCCPDH, SCD5, SCIN, SCO2, SCP2, SCRIB, SCRN1, SDHA, SDHB, SDSL, SEC14L2, SEC16A, SEC22B, SEC23A, SEC24C, SEC31A, SEC61B, SEL1L, SELENBP1, SELENOF, SELENOH, SEPTIN10, SEPTIN11, SEPTIN2, SEPTIN3, SEPTIN4, SEPTIN5, SEPTIN7, SEPTIN8, SEPTIN9, SERBP1, SERPINA1, SERPINA3, SERPINA4, SERPINB1, SERPINB6, SERPINB9, SERPINC1, SERPINF1, SERPINF2, SERPING1, SERPINH1, SETD7, SF1, SF3A1, SF3A3, SF3B1, SF3B2, SF3B3, SF3B4, SF3B6, SFPQ, SFXN1, SFXN3, SGTA, SH3BGRL, SH3BGRL3, SH3GL1, SH3GLB1, SH3GLB2, SH3KBP1, SH3PXD2B, SHMT2, SHPK, SIAE, SIRT2, SIRT5, SKIC2, SLAIN2, SLC12A2, SLC1A3, SLC25A12, SLC25A13, SLC25A24, SLC25A3, SLC25A4, SLC25A46, SLC25A5, SLC25A6, SLC27A1, SLC27A4, SLC2A1, SLC3A2, SLC4A1, SLIRP, SMARCB1, SMARCC2, SMC1A, SMS, SNAP23, SNAP25, SNAP29, SNAP91, SNCA, SND1, SNRNP200, SNRNP40, SNRNP70, SNRPA, SNRPA1, SNRPD1, SNRPD3, SNTB1, SNTB2, SNU13, SNX1, SNX12, SNX17, SNX18, SNX2, SNX27, SNX3, SNX5, SNX6, SOD1, SOD2, SON, SORBS1, SORD, SORL1, SORT1, SPAG9, SPARC, SPARCL1, SPCS3, SPP1, SPTA1, SPTAN1, SPTB, SPTBN1, SQOR, SRA1, SRI, SRM, SRP68, SRPK2, SRPRB, SRRM1, SRRM2, SRRT, SRSF1, SRSF3, SRSF6, SRSF7, SRSF9, SRXN1, SSB, SSBP1, SSR1, SSR4, SSRP1, STAB1, STAT1, STAT3, STEAP3, STIM2, STIP1, STMN1, STOM, STOML2, STRAP, STRN, STT3A, STUB1, STX12, STX1B, STX4, STX7, STXBP1, STXBP3, SUB1, SUCLA2, SUCLG1, SUCLG2, SUGT1, SUMF1, SUMF2, SUN2, SUOX, SWAP70, SYN1, SYN2, SYNCRIP, SYNGR1, SYNGR3, SYNJ1, SYNJ2BP, SYNM, SYNPO, SYP, SYPL1, TACC1, TAGLN, TAGLN2, TALDO1, TANC1, TAOK1, TAP1, TAP2, TAPBP, TARDBP, TARS1, TAX1BP3, TBC1D10B, TBC1D15, TBC1D17, TBC1D5, TBC1D9B, TBCA, TBCB, TBCD, TBL2, TCAF2, TCEA1, TCERG1, TCP1, TEX264, TF, TFAM, TFG, TFRC, TGFBI, TGM2, THBS1, THOP1, THRAP3, THTPA, THY1, TIMM13, TIMM8A, TIMP1, TJP1, TJP2, TKFC, TKT, TLE3, TLN1, TLN2, TM9SF4, TMED10, TMED7, TMED9, TMEM106B, TMEM109, TMEM198, TMEM205, TMEM245, TMEM33, TMEM43, TMEM65, TMOD1, TMOD2, TMOD3, TMPO, TMSB10, TMSB4X, TMT1A, TMT1B, TMX1, TMX4, TNC, TNIK, TNPO1, TNR, TNS1, TOM1, TOMM70, TOP2B, TOR1AIP1, TP53BP1, TPD52L2, TPI1, TPM2, TPM3, TPM4, TPP1, TPP2, TPPP, TPPP3, TPR, TRA2A, TRAP1, TRIM25, TRIM28, TRIM47, TRIOBP, TRIP6, TSC22D4, TSLIG3B, TSN, TST, TSTD1, TTC1, TTC38, TTC9, TTLL12, TTR, TTYH1, TUBA4A, TUBB, TUBB2A, TUBB2B, TUBB3, TUBB4A, TUBB4B, TUBB6, TUFM, TWF1, TXN, TXNDC12, TXNDC17, TXNDC5, TXNL1, TXNRD1, TYMP, U2AF1, U2AF2, UAP1L1, UBA1, UBA2, UBA3, UBA5, UBA6, UBAP2L, UBE2K, UBE2M, UBE2N, UBE2V1, UBE2V2, UBE4A, UBQLN2, UBR4, UBXN1, UBXN4, UCHL1, UCHL3, UFC1, UFD1, UFL1, UFM1, UGDH, UGGT1, UGP2, UMPS, UNC45A, UPF1, UQCRB, UQCRC1, UQCRC2, UROD, USE1, USO1, USP14, USP39, USP47, USP5, USP7, USP9X, UTRN, VAPA, VAPB, VARS1, VASP, VAT1, VBP1, VCAN, VCL, VCP, VDAC1, VDAC2, VDAC3, VGF, VIM, VKORC1, VPS26A, VPS26B, VPS28, VPS35, VPS4A, VPS4B, VPS51, VPS52, VSNL1, VTN, VWA5A, VWF, WARS1, WASF2, WASF3, WASL, WBP2, WDR1, WDR13, WDR44, WDR77, WDR91, WFS1, WIPF1, WIPF2, WIPI2, WNK1, WRNIP1, XPNPEP1, XPO7, XPOT, XRCC5, XRCC6, XRN2, YARS1, YBX1, YLPM1, YWHAB, YWHAE, YWHAG, YWHAH, YWHAQ, YWHAZ, ZC3HAV1, ZC3HC1, ZNF207, ZNF268, ZNF326, ZNF428, ZNF512, ZPR1, ZSCAN18, ZYX
Column: 41598_2026_58378_MOESM9_ESM.xlsx-Comp1-Protein; 41598_2026_58378_MOESM9_ESM.xlsx-AllProteinsNorm-Protein; 41598_2026_58378_MOESM9_ESM.xlsx-Observations-Gene

Paper: PMC13572378 (part 2 of 2)
